Paper: PMC6294663
Gene lists read by software from the paper's tables and supplementary files (Rummagene). Names were converted to human gene symbols, whatever the organism studied; row order is not kept.

Column: v1.xml-Table_1-Matrix; v1.xml-Table_2-Matrix
Genes (11): ITGA1, ITGA2, ITGA3, ITGA4, ITGA5, ITGA6, ITGB1, ITGB3, ITGB4, ITGB5, ITGB7
